Gene lists read by software from the paper's tables and supplementary files (Rummagene). Names were converted to human gene symbols, whatever the organism studied; row order is not kept.

Genes (31): RPE65 CDC20 CDC25C MYBL2 ITLN1 KLHL14 MUCL1 PPP1R1A BUB1 CIMAP1D MUC6 ITGBL1 SLC7A4 COL5A2 SPC25 SYT4 INSL5 SALL4 MELK CENPA ACTA1 PRAME MCM10 TTK KNL1 RUNDC3A SSTR1 ESM1 GPR88 SGK2 CDCA3
Column: 41598_2025_3800_MOESM1_ESM.pdf-0-gene

Genes (32): CENPU NCAPG CST5 NKX6-1 ORC6 CA14 ASF1B ETV1 PROK1 TNMD TG KIF2C OPRK1 HJURP SLN ASPM WNT5A FAM111B BMP6 PTTG1 SHISA2 IAPP CLNK CEP55 SAA2-SAA4 CDCA5 TPX2 EFNA2 SAA1 ORM1 MND1 RAD54L
Column: 41598_2025_3800_MOESM1_ESM.pdf-1-TUBB3

Genes (32): NCAPH GOLGA7B DIRAS2 C22orf42 PLK1 HHATL DPEP1 MYOM1 ACTC1 PIMREG DNAH8 DYTN MYH6 LDB3 SEMG1 SYNGR3 NMU PPFIA2 AKR1C3 TACC3 MYOT H2BC17 PNMA5 E2F2 CHI3L2 SPC24 SLC5A8 EFNA3 KIF23 KRTAP5-1 COL10A1 VGF
Column: 41598_2025_3800_MOESM1_ESM.pdf-2-ASPN; 41598_2025_3800_MOESM1_ESM.pdf-9-ASPN

Genes (34): CENPI CDKN3 COL11A1 EME1 SUCNR1 ETV4 SULT1C3 DEPDC1B SFRP4 SH2D1A CAV3 ARHGDIG SGCG COMP THBS2 MCIDAS TYRP1 EOMES JPH4 MTFR2 KRT81 UGT2B15 UHRF1 KIF15 TMEM59L AKR1C1 TUNAR IGSF1 PKMYT1 NUF2 AURKB NUSAP1 GLP1R CKAP2L
Column: 41598_2025_3800_MOESM1_ESM.pdf-3-ANKRD34B; 41598_2025_3800_MOESM1_ESM.pdf-10-ANKRD34B

Genes (36): MMP11 HMMR AQP2 DLGAP5 NOX4 ALB MYOZ1 ESPL1 KLHL41 FOXM1 C1QL1 SPOCK2 LY6G6C STAC2 NEK2 KIF20A SLC18A2 ASIC2 TROAP CST2 CPS1 DTL UBE2C TICRR COL11A2 BIRC5 INHBA PBK CPNE6 GTSE1 SPAG5 E2F8 COL1A1 SKA3 OIP5 FAP
Column: 41598_2025_3800_MOESM1_ESM.pdf-4-RRM2; 41598_2025_3800_MOESM1_ESM.pdf-11-RRM2

Genes (31): C5orf46 GRIN3A CENPE PCLAF SAA2 FNDC1 LIX1 CENPF CTHRC1 CELSR3 CD38 PAH SHCBP1 MYT1 SLCO1A2 KIFC1 UTS2B CDK1 EXO1 KIF18B IQGAP3 VIP CSAG1 KCNK17 HASPIN GABRD CASQ1 KIF4A STMN2 NETO1 POU2AF2
Column: 41598_2025_3800_MOESM1_ESM.pdf-5-AS1; 41598_2025_3800_MOESM1_ESM.pdf-12-AS1

Genes (30): SLC13A2 TOP2A SGO1 KRT75 CBX2 OMP AMH FBXL16 CDCA2 CKM PEBP4 KLK14 TNNI1 ANLN LRRC31 VWA5B1 B3GNT6 NKX3-2 IP6K3 AQP5 MKI67 MT1B MMP3 ANKRD30A SYNDIG1L CCNA2 IGFL1 ORM2 NRIP3 SERPINA5
Column: 41598_2025_3800_MOESM1_ESM.pdf-6-PNMT; 41598_2025_3800_MOESM1_ESM.pdf-13-PNMT

Genes (30): SSTR1 MCM10 PPP1R1A ITLN1 CENPA CDCA3 GPR88 CIMAP1D MUC6 COL5A2 MYBL2 SYT4 SPC25 RUNDC3A ITGBL1 KLHL14 INSL5 MUCL1 ESM1 SGK2 CDC20 CDC25C SALL4 RPE65 BUB1 TTK SLC7A4 PRAME ACTA1 MELK
Column: 41598_2025_3800_MOESM1_ESM.pdf-7-gene

Genes (33): KIF2C IAPP PTTG1 SHISA2 MND1 CLNK CENPU TUBB3 SLN WNT5A TNMD NKX6-1 EFNA2 PROK1 OPRK1 CDCA5 TG NCAPG CA14 CST5 ORC6 ASF1B BMP6 RAD54L SAA2-SAA4 ETV1 CEP55 ASPM FAM111B HJURP TPX2 ORM1 SAA1
Column: 41598_2025_3800_MOESM1_ESM.pdf-8-KNL1

Genes (22): VGF HJURP MUC6 ACTC1 EFNA2 PRAME TNMD COMP SSTR1 RPE65 MYH6 IAPP ITLN1 DYTN NKX6-1 SEMG1 DNAH8 KLHL14 CA14 TG COL10A1 KRTAP5-1
Column: 41598_2025_3800_MOESM1_ESM.pdf-14-gene

Genes (19): IGSF1 AQP5 PNMT B3GNT6 ALB AMH CPNE6 ANKRD30A NETO1 STAC2 KLK14 SLC18A2 GLP1R CST2 SLC13A2 GRIN3A SERPINA5 AQP2 ARHGDIG
Column: 41598_2025_3800_MOESM1_ESM.pdf-15-MIR4666A

Genes (12): ARHGDIG CA14 RPE65 KRTAP5-1 AMH SLC18A2 CPNE6 HJURP COMP IGSF1 VGF SSTR1
Column: 41598_2025_3800_MOESM1_ESM.pdf-16-gene

Genes (6): VGF CA14 KRTAP5-1 SSTR1 HJURP COMP
Column: 41598_2025_3800_MOESM1_ESM.pdf-17-id

Paper: PMC12219829
